Gene lists read by software from the paper's tables and supplementary files (Rummagene). Names were converted to human gene symbols, whatever the organism studied; row order is not kept.

Genes (15): SETBP1, ASXL1, NRAS, EZH2, RUNX1, KRAS, TET2, TP53, SF3B1, SRSF2, IDH1, JAK2, IDH2, U2AF1, DNMT3A
Column: oncotarget-07-63177.nxml--Variables
Caption: in the pathogenesis of h-MDS, a mutational screening of 17 genes was performed (Table **2**)  Comparison of genetic alterations between patients with h-MDS and NH-MDSFLT3/ ITDNRASKRASJAK2RUNX1MLL/ PTDIDH1IDH2ASXL1TET2DNMT3ATP53SETBP1EZH2SF3B1U2AF1SRSF2

Genes (16): SRSF2, SETBP1, RUNX1, TP53, KRAS, TET2, SF3B1, WT1, ASXL1, JAK2, U2AF1, IDH2, NRAS, IDH1, DNMT3A, PTPN11
Column: oncotarget-07-63177-s002.docx-0-Gene
Caption: well as TP53[57] and SETBP1 [58], were performed as previously described. Please refer to **Supplementary Table S1**

Paper: PMC5325355
